Paper: PMC12235315
Gene lists read by software from the paper's tables and supplementary files (Rummagene). Names were converted to human gene symbols, whatever the organism studied; row order is not kept.

Column: mmc1.pdf-0-Gene
Genes (7): VEGFA, TGFB1, RHOJ, PPARD, TNFRSF21, SLIT2, JAG1

Column: mmc1.pdf-1-CPT1A
Genes (15): PLXNA4, FLT1, BDNF, HBEGF, WNT5A, EPAS1, INSR, PDGFRB, ABCG2, SEMA3G, ABCG1, FBN1, NR1D1, VWF, THSD7A
